Gene lists read by software from the paper's tables and supplementary files (Rummagene). Names were converted to human gene symbols, whatever the organism studied; row order is not kept.

Genes (6): C2, C3, C4A, C5, C6, C7
Column: fpsyt-14-1157106.nxml--Number
Caption: rehabilitation, and at least 5 years in the community; (2) intermediate and above title; (**3**)  Caregivers’ characteristics (n = 7)C1C2C3C4C5C6C7

Paper: PMC10113471
